Gene lists read by software from the paper's tables and supplementary files (Rummagene). Names were converted to human gene symbols, whatever the organism studied; row order is not kept.

Genes (16): CD4, CD209, CD274, ENTPD1, CD24, CX3CR1, PTPRC, FCGR1A, CD69, CD40, DPP4, CSF1R, CCR2, XCR1, CCR7, FLT3
Column: 41467_2021_25115_MOESM6_ESM.xlsx-Table_03-Unnamed_1
Caption: LP from different regions of the gut using a mass cytometry (CyTOF) panel of **3**  Supplementary Data 3

Paper: PMC8363668
